Gene lists read by software from the paper's tables and supplementary files (Rummagene). Names were converted to human gene symbols, whatever the organism studied; row order is not kept.

Genes (75): JAK2, ORMDL3, CEBPB, IRGM, PHACTR2, CREM, PTPRC, IFIH1, HGFAC, IL12B, RORC, TNFAIP3, SPRY4, UCN, PRKCB, TAB2, PTGER4, PTPN22, CREB5, ZFP36L1, TAB1, ADCY3, TNFRSF6B, DNMT3B, CD226, CD40, IL23R, KIF21B, CCDC88B, STAT3, MAP3K8, DAP, LACC1, CARD9, SMURF1, IL10, CRTC3, PRKAB1, ICOSLG, FUT2, SP140, CD6, TYK2, IRF8, BTBD8, ADAM30, TNFSF15, ATG16L1, RIPK2, MUC19, CCL20, CPEB4, DOK3, RELA, TAGAP, CEBPG, C1orf53, GPR35, VDR, IL27, USP1, NFIL3, TRIB1, EPO, TNFRSF9, CXCR5, NKX2-3, NOD2, SPRED2, SMAD3, REL, CNTNAP2, SMAD7, HCK, BORCS5
Column: 41467_2019_9381_MOESM4_ESM.xlsx-candidate-Candidate_genes
Caption: After adjusting the association of each SNP, the genomic control inflation parameter was **1**  Supplementary data 1

Paper: PMC6450903
